Paper: PMC10865769
Source: Rummagene, which extracts columns of genes from supplementary tables. Genes are given as human symbols even where the study used another organism, and not in the table's order.

Column: sj-docx-3-pmj-10.1177_02692163231217146.docx-4-S28
Genes (15): RPS27, RPS16, RPS25, RPS26, RPS5, RPS15, RPS18, RPS13, RPS20, PSMD1, RPS23, RPS21, RPS19, RPS17, RPS24
